Paper: PMC11187094 (part 8 of 8)
Gene lists read by software from the paper's tables and supplementary files (Rummagene). Names were converted to human gene symbols, whatever the organism studied; row order is not kept.

Column: Table_5.xlsx-CRC_Signature_Matrix-NAME
Genes (1047): A2M, ABCA1, ABCA8, ABCB10, ABCC4, ABI3BP, ABL2, ABR, ABTB2, ACER3, ACSL1, ACSL4, ACSL5, ACTA2, ACTG2, ACTN1, ADAM12, ADAM17, ADAM28, ADAMDEC1, ADAMTS1, ADCYAP1, ADGRB3, ADGRE2, ADGRG3, ADGRL2, ADGRL3, ADGRL4, ADIRF, ADORA2A, AEBP1, AFDN, AFF3, AGAP3, AGR2, AIF1, AKAP12, ALCAM, ALDH1A1, ALDH1A2, ALDH2, ALOX5, ALOX5AP, ANK2, ANK3, ANKRD10, ANKRD28, ANKRD33B, ANPEP, ANTXR1, ANXA5, ANXA6, AOAH, AOPEP, APLP2, APOC1, APOE, APP, AQP1, AQP9, ARAP2, AREG, ARFGAP3, ARHGAP10, ARHGAP18, ARHGAP22, ARHGAP24, ARHGAP26, ARHGAP6, ARID1B, ARL5B, ARL8B, ASAH1, ASAP1, ASPH, ATF3, ATG7, ATP11C, ATP13A3, ATP1B3, ATP2B1, ATP6V0D1, ATP6V1C1, ATP8B4, AUTS2, B3GNT5, B4GALT5, BACE2, BACH2, BANK1, BASP1, BATF, BCAT1, BCL11A, BCL2A1, BCL2L11, BCL2L14, BCL6, BGN, BICC1, BID, BIRC3, BLK, BMP2K, BMP4, BMPR1A, BNC2, BRI3, C11orf96, C1QA, C1QB, C1QC, C1R, C1S, C1orf162, C1orf21, C2CD4B, C5AR1, C9orf72, CACNA1C, CACNA2D1, CACNB2, CADM2, CADPS, CALCRL, CALD1, CAMKK2, CAPG, CARD16, CAV1, CAVIN1, CAVIN2, CAVIN3, CBLB, CCDC88A, CCL11, CCL17, CCL19, CCL2, CCL20, CCL22, CCL3, CCL3L1, CCL4, CCL4L2, CCL5, CCN1, CCN2, CCR7, CCRL2, CD109, CD14, CD151, CD163, CD200, CD24, CD247, CD300E, CD34, CD37, CD44, CD55, CD59, CD63, CD68, CD69, CD74, CD79A, CD80, CD81, CD83, CD86, CD8A, CD9, CD93, CDH11, CDH19, CDK14, CDKN1A, CEBPB, CEBPD, CEMIP2, CENPW, CEP350, CERS6, CFD, CFH, CHL1, CHMP1B, CHPT1, CHRDL2, CHST15, CIITA, CISD1, CKB, CLDN3, CLDN5, CLEC14A, CLEC4E, CLIC2, CLIC4, CLMP, CLU, CNN1, CNN3, CNOT6L, CNTN4, COL12A1, COL14A1, COL15A1, COL18A1, COL1A1, COL1A2, COL3A1, COL4A1, COL4A2, COL5A1, COL5A2, COL6A1, COL6A2, COL6A3, COL8A1, COXFA4L2, COXFA4L3, CPA3, CPD, CPED1, CPM, CPQ, CRADD, CREB5, CRIP2, CRISPLD2, CRLF2, CRTAM, CRYAB, CSF2RA, CSF3R, CSGALNACT2, CSRP1, CST3, CST7, CTLA4, CTNNB1, CTNNBL1, CTSB, CTSD, CTSG, CTSH, CTSK, CTSL, CTSS, CTSZ, CTTNBP2, CUX1, CXCL14, CXCL2, CXCL3, CXCL8, CYBB, CYGB, CYRIA, CYRIB, CYSTM1, CYTH1, DAB2, DAPK1, DAPP1, DCN, DDR2, DDX60L, DENND2B, DENND5A, DEPP1, DERL3, DES, DIP2C, DKK3, DLC1, DMD, DMXL2, DNAJC3, DOCK4, DOCK5, DPYD, DPYSL3, DRAM1, DSE, DSG2, DST, DSTN, DTHD1, DTNA, DUSP16, DUSP5, DUSP6, EBF1, EBI3, ECSCR, EDIL3, EDNRB, EGFL7, EGR1, EHBP1, EHD1, ELF2, ELF3, ELL2, EMID1, EMILIN1, EMILIN2, EMP1, EMP2, ENAH, ENG, ENOX1, ENTHD1, EPAS1, EPB41L2, EPB41L3, EPCAM, EPSTI1, EREG, ERGIC1, ERICH1, ETF1, ETS2, ETV3, F3, FABP1, FABP5, FAM20C, FARP1, FBLN1, FBXL7, FBXO32, FCER1G, FCGR2A, FCGR3B, FCGRT, FCN1, FCRL1, FER, FERMT2, FGD4, FGF7, FGFR1, FGL2, FGR, FHL1, FHL2, FIGN, FILIP1L, FKBP11, FKBP1A, FLNA, FLOT1, FLT1, FLT3, FMN1, FMNL2, FN1, FNBP1, FNDC3A, FNDC3B, FNIP1, FNIP2, FOS, FOSB, FOSL2, FOXO3, FOXP2, FOXP3, FPR1, FRMD4A, FRMD5, FSCN1, FSTL1, FSTL3, FXYD1, FXYD3, FYN, G0S2, GAB2, GADD45A, GADD45B, GADD45G, GALC, GAS7, GATA2, GCSAM, GEM, GK, GLCCI1, GLIS3, GLUL, GNAQ, GNG11, GNG7, GNLY, GPC5, GPC6, GPCPD1, GPM6A, GPM6B, GPR137B, GPR157, GPR183, GPX2, GPX4, GRAMD1A, GRB10, GRINA, GRK3, GRSF1, GSN, GSTO1, GULP1, GZMA, GZMB, GZMH, GZMK, HAND2, HBEGF, HCAR3, HCK, HDC, HES1, HIF1A, HIVEP1, HLA-DMA, HLA-DPA1, HLA-DPB1, HLA-DQA1, HLA-DQA2, HLA-DQB1, HLA-DRA, HLA-DRB1, HMGN3, HOPX, HPGD, HPGDS, HRH1, HSPA5, HSPB1, HSPB8, HSPG2, HYAL2, ICAM1, ICOS, ID1, ID2, ID3, IDO1, IDO2, IER2, IER3, IFI27, IFI30, IFITM2, IFITM3, IFNGR2, IGF1R, IGF2R, IGFBP3, IGFBP4, IGFBP5, IGFBP7, IGSF6, IKZF2, IL12RB2, IL13RA1, IL15, IL18R1, IL1B, IL1R1, IL1R2, IL1RAP, IL1RAPL1, IL1RN, IL2RA, IL32, IL33R, IL6R, IL7R, INSIG1, INSR, IRAK2, IRAK3, IRF8, IRS2, ITGA5, ITGA9, ITGAX, ITGB1, ITGB8, IVNS1ABP, JARID2, JCHAIN, JUN, JUNB, KANK2, KAZN, KCNJ15, KCNMA1, KCNMB4, KDM2B, KDM6B, KIAA1217, KIF2A, KIRREL3, KIT, KLF4, KLF9, KLHL29, KLRB1, KLRC2, KLRC3, KLRD1, KLRK1, KMO, KRT18, KRT19, KRT8, KYNU, L3MBTL4, LAD1, LAMA2, LAMA4, LAMB1, LAMC1, LAMP3, LAPTM4A, LAPTM5, LARGE1, LCP1, LCP2, LDB2, LDLRAD4, LEO1, LGALS1, LGALS2, LGALS3BP, LGALS4, LGI4, LHFPL6, LIMCH1, LIMK2, LIMS1, LITAF, LMNA, LMOD1, LPAR1, LPCAT1, LPP, LPXN, LRCH3, LRMDA, LRP1, LRRFIP2, LRRK1, LSAMP, LSP1, LST1, LTB, LTBP1, LTBP4, LTC4S, LUM, LY75, LY9, LYN, LYST, LYZ, MACF1, MACROH2A2, MAFB, MAFF, MAGI1, MAGI2, MALT1, MAML3, MANBA, MAOB, MAP1B, MAP2K1, MAP2K3, MAP3K20, MAP3K5, MAP3K8, MAP4K4, MAPK1, MAPK10, MAPK6, MAPK8, MARCKS, MARCKSL1, MAST4, MB21D2, MBOAT2, MBOAT7, MCOLN2, MCTP1, MCTP2, MED13L, MEF2C, MEIS1, MEIS2, METRNL, MFAP4, MGAT1, MGAT5, MGLL, MGP, MMP19, MMP2, MNDA, MOB1B, MRTFA, MS4A1, MS4A2, MS4A4A, MS4A6A, MS4A7, MSRB3, MT1E, MT1M, MT2A, MTHFR, MTSS1, MXD1, MYH11, MYL9, MYLK, MYO1E, MYO9B, MZB1, N4BP1, N4BP2L1, NAALADL2, NAMPT, NAV1, NAV2, NBL1, NBN, NCAM1, NCAM2, NCCRP1, NCF2, NCKAP1, NDE1, NEDD9, NEGR1, NEXN, NFE2L2, NFIA, NFIB, NFIC, NFIL3, NFKB1, NFKBIZ, NHERF2, NID1, NINJ1, NKG7, NLRP3, NNMT, NOTCH2NLC, NPAS3, NPC2, NPDC1, NR2F2, NR4A1, NR4A2, NR4A3, NRP2, NRXN1, NRXN3, NSMCE1, NTM, NUB1, NUMB, NUPR1, NXN, OLR1, OSMR, PACSIN2, PAK1, PALLD, PALM2AKAP2, PAN3, PAPPA, PARD3, PARD3B, PARP8, PARVA, PBX1, PCDH7, PCDH9, PCOLCE, PDE3A, PDE3B, PDE4B, PDE4D, PDE7B, PDGFC, PDGFRA, PDK4, PDLIM1, PDLIM3, PDLIM5, PDLIM7, PDPN, PDZRN3, PEAK1, PECAM1, PFKFB3, PGS1, PHACTR1, PHACTR2, PHGR1, PHLDA3, PHLDB2, PID1, PIGR, PIK3AP1, PIK3R5, PILRA, PIM3, PITPNA, PITX1, PKIG, PLAC9, PLAT, PLAU, PLAUR, PLCB1, PLCL1, PLEK, PLEKHA5, PLEKHG1, PLEKHH2, PLEKHO1, PLIN2, PLN, PLOD2, PLPP1, PLSCR1, PLVAP, PLXDC2, PLXNC1, PMAIP1, PMEPA1, PMP22, PNPLA8, POGLUT1, POSTN, PPCDC, PPIF, PPP1R12B, PPP2R2B, PRDX4, PRF1, PRICKLE2, PRKAG2, PRKCA, PRKCH, PRKD1, PRKG1, PRNP, PROCR, PRR16, PRRG4, PRSS23, PRUNE2, PSAP, PSD3, PSEN1, PTCH1, PTGDS, PTGS2, PTK2, PTPN1, PTPN12, PTPN13, PTPRE, PTPRG, PTPRK, PTPRM, QKI, RAB1A, RAB20, RAB27B, RAB31, RAB7A, RAB8B, RAB9A, RABGEF1, RALGPS2, RAMP1, RAMP2, RAMP3, RAPH1, RARRES2, RASGEF1B, RASSF2, RASSF4, RASSF8, RBM47, RBMS1, RBMS3, RBP1, RBPMS, RCAN2, REL, RFTN1, RFX2, RGS13, RGS2, RGS3, RGS5, RHEX, RHOB, RHOBTB3, RILPL2, RNASE1, RND3, RNF13, RNF130, RNF144B, RNF145, RNF149, ROBO1, ROR2, RORA, RSPO3, RTKN2, RUBCNL, RUFY3, S100A13, S100A16, S100A8, S100A9, S100B, SAT1, SBF2, SCMH1, SCN7A, SDC2, SDK1, SEC11C, SEL1L3, SELENOM, SELENOP, SEMA3A, SEMA3B, SEMA3C, SEMA6B, SERPINA1, SERPINA3, SERPINB9, SERPINE1, SERPINF1, SERPING1, SERPINH1, SESTD1, SGCD, SGK1, SH2B3, SH3BP5, SH3PXD2B, SHISA9, SIPA1L1, SIRAL2, SKAP1, SLC11A1, SLC12A6, SLC16A10, SLC18A2, SLC22A23, SLC24A3, SLC25A13, SLC25A37, SLC26A2, SLC41A2, SLC43A2, SLC44A1, SLC7A11, SLC8A1, SLC9A9, SLCO5A1, SLIT2, SLMAP, SNX2, SOCS3, SOD2, SOD3, SORBS1, SORBS2, SORCS1, SOX18, SOX5, SOX6, SPAG9, SPARC, SPARCL1, SPG11, SPI1, SPINK1, SPOCK1, SPON2, SPPL3, SPRY1, SPTBN1, SRGAP1, SRGAP2, SSR4, ST3GAL6, ST6GAL1, ST6GALNAC5, ST8SIA4, STAM, STARD13, STK10, STX11, SULF1, SUSD6, SVIL, SWAP70, SYNM, SYNPO2, SYTL3, TAGLN, TAMALIN, TANC1, TBC1D4, TBC1D8, TBC1D9, TBL1X, TCEAL9, TCF21, TCF4, TCIM, TEAD1, TECPR2, TENM3, TENT5A, TES, TET2, TFCP2, TFF3, TFPI, TGFB1I1, TGFBI, THBD, THBS1, THEMIS, THSD4, THY1, TIGIT, TIMP1, TIMP2, TIMP3, TLR2, TM4SF1, TMCC3, TMEM176A, TMEM176B, TMOD1, TMTC2, TNC, TNFAIP2, TNFAIP6, TNFRSF13C, TNFRSF17, TNFRSF18, TNFRSF1B, TNFRSF4, TNS1, TOM1, TPM1, TPM2, TPM4, TPSAB1, TPSB2, TPST1, TRAF1, TREM1, TRIO, TSC22D1, TSHZ2, TSPAN11, TSPAN33, TSPAN8, TTC28, TTYH2, TUBB6, TVP23A, TXN, TXNDC5, TYMP, TYROBP, UBE2E2, UBE2R2, UBTD2, UNC5C, UPP1, USP12, USP32, USP54, UVRAG, VCAN, VCL, VEGFA, VIM, VOPP1, VPREB3, VPS37B, VWA1, VWA5A, VWF, WARS1, WDFY3, WNT5B, WTAP, WWTR1, XBP1, XKR4, XYLT1, YAP1, YBX3, ZBTB10, ZBTB16, ZEB2, ZFAND3, ZFAND5, ZFHX3, ZFP36, ZFP36L1, ZFYVE16, ZMIZ1, ZNF267, ZNF385B, ZNF438, ZNF536, ZNF704, ZNG1E

Column: Table_5.xlsx-BRCA_Signature_Matrix-NAME
Genes (519): A2M, ABCA1, ACKR1, ACTA2, ADAM12, ADAM15, ADAMTS1, ADAMTS9, ADAP2, ADGRL4, ADIRF, AEBP1, AGR2, AGR3, AIF1, ANKRD30A, ANTXR1, AP1S2, AP2S1, APOBEC3A, APOC1, APOD, APOE, APP, AQP1, AREG, ARHGAP18, ARHGAP29, ASAH1, ASPN, AZGP1, BANK1, BASP1, BATF, BCAM, BCL2A1, BGN, BIRC3, C11orf96, C1QA, C1QB, C1QC, C1QTNF1, C1R, C1S, C1orf162, C1orf54, C3, C5AR1, CALCRL, CALD1, CALHM6, CALML5, CALU, CAPG, CAV1, CAVIN1, CAVIN2, CAVIN3, CCDC80, CCL19, CCL2, CCL3, CCL3L3, CCL4, CCL5, CCN1, CCN2, CCR7, CD14, CD163, CD2, CD24, CD247, CD300E, CD34, CD37, CD3D, CD3E, CD40, CD59, CD68, CD69, CD7, CD74, CD79A, CD83, CD8A, CD8B, CD9, CD93, CDH11, CDH5, CERCAM, CFD, CFLAR, CFP, CHPF, CILP, CLDN3, CLDN4, CLDN5, CLDN7, CLEC10A, CLEC11A, CLEC14A, CLEC7A, CLEC9A, CLNK, CLU, CNN3, COL10A1, COL12A1, COL14A1, COL15A1, COL18A1, COL1A1, COL1A2, COL3A1, COL4A1, COL4A2, COL5A1, COL5A2, COL6A1, COL6A2, COL6A3, COL8A1, COMP, COTL1, COX4I2, COXFA4L2, COXFA4L3, CPE, CPNE3, CPVL, CRABP2, CREG1, CRIP2, CRISPLD2, CRYAB, CSF1R, CSF2RA, CSRP2, CST3, CST7, CSTA, CTHRC1, CTLA4, CTSB, CTSC, CTSD, CTSH, CTSK, CTSL, CTSS, CTSW, CTSZ, CXCL10, CXCL12, CXCL14, CXCL16, CXCL2, CXCL8, CXCL9, CXCR4, CYB5A, CYBB, CYRIA, CYYR1, DAB2, DAPP1, DCN, DERL3, DIPK2B, DNASE1L3, DPT, DSTN, DUSP2, DUSP4, EBI3, EFEMP1, EFEMP2, EGFL7, EGR1, ELF3, ELN, EMCN, EMP1, ENG, EPAS1, EPCAM, EPS8, EREG, ESAM, ETS2, F13A1, FABP4, FAP, FBLN1, FBLN2, FBLN5, FBN1, FCER1G, FCGR1A, FCGR2A, FCGR3A, FCGRT, FCN1, FGF7, FGFBP2, FGL2, FILIP1L, FKBP10, FKBP11, FKBP1A, FLT1, FN1, FOLR2, FPR1, FRZB, FSCN1, FSTL1, FXYD1, FXYD3, G0S2, GEM, GJA4, GLUL, GNG11, GNLY, GPNMB, GPR157, GPR183, GPX1, GPX3, GRN, GSN, GSTP1, GZMA, GZMB, GZMH, GZMK, GZMM, HBEGF, HCST, HIGD1B, HLA-DMA, HLA-DMB, HLA-DPA1, HLA-DPB1, HLA-DQA1, HLA-DQA2, HLA-DQB1, HLA-DRA, HLA-DRB1, HLA-DRB5, HMGN2, HMOX1, HOPX, HSPG2, HTRA1, HTRA3, HYAL2, ICAM2, ID1, ID2, ID3, IDO1, IER3, IFI27, IFI30, IFITM3, IFNG, IGF1, IGF2, IGFBP4, IGFBP5, IGFBP6, IGFBP7, IGLL5, IGSF6, IL1B, IL32, IL33, IL7R, INHBA, IRF8, ISLR, ITGB2, ITM2C, JAM2, JCHAIN, KLRB1, KLRD1, KLRF1, KRT18, KRT19, KRT7, KRT8, LAIR1, LAMP3, LAPTM4A, LAPTM5, LCP1, LGALS1, LGALS2, LGALS3BP, LGMN, LHFPL6, LILRB2, LILRB4, LMCD1, LOXL1, LRP1, LSP1, LST1, LTB, LUM, LY96, LYZ, MAFB, MAP1B, MARCKS, MARCKSL1, MCAM, MCTP1, MDK, MFAP2, MFAP4, MFGE8, MFSD1, MGP, MGST1, MGST2, MMP11, MMP14, MMP2, MMRN2, MNDA, MPEG1, MS4A1, MS4A4A, MS4A6A, MS4A7, MSR1, MT1E, MT1M, MXRA5, MXRA8, MYH11, MYL9, MYLK, MYOM2, MZB1, NAAA, NAMPT, NCF2, NCOR2, NHERF2, NINJ1, NKG7, NLRP3, NNMT, NOTCH3, NPC2, NPDC1, NR2F2, NREP, NUB1, OLFML3, OLR1, PALLD, PALMD, PCOLCE, PDGFRB, PDGFRL, PDK4, PDLIM1, PECAM1, PERP, PGF, PIP, PLAC8, PLAC9, PLAUR, PLD3, PLEK, PLPP1, PLPP3, PLTP, PLVAP, PMP22, PODN, POSTN, PPA1, PPIC, PPIF, PPP1R14A, PPT1, PRCP, PRDX4, PRF1, PRRX1, PRSS23, PSAP, PTGDS, PTP4A3, PTPN1, PTPRB, PTPRE, RAB25, RAB31, RAB7B, RAMP2, RAMP3, RARRES2, RASSF4, RBP7, RCN3, REL, RERGL, RGS1, RGS10, RGS2, RGS5, RNASE1, RNASET2, RNF130, S100A12, S100A14, S100A4, S100A8, S100A9, S100B, S1PR1, SAT1, SCGB1D2, SCGB2A2, SEC11C, SELENOM, SELENOP, SERPINA1, SERPINB1, SERPINF1, SERPING1, SERPINH1, SFRP2, SFRP4, SGK1, SHTN1, SLC11A1, SLCO2B1, SLPI, SMIM22, SNX3, SOCS3, SOD2, SOD3, SPARC, SPARCL1, SPI1, SPINT2, SPON2, SPP1, SPRY1, SPTBN1, SRPX, SSR4, STAB1, STMN1, STOM, STXBP2, SULF1, TACSTD2, TAGLN, TCF4, TGFB1I1, TGFBI, TGFBR2, THBS1, THBS2, THY1, TIGIT, TIMP1, TIMP2, TIMP3, TINAGL1, TM4SF1, TMEM176A, TMEM176B, TNFAIP2, TNFAIP6, TNFRSF18, TNFRSF4, TNFSF13B, TPM1, TPM2, TREM2, TSC22D1, TSPAN13, TSPAN7, TSTD1, TUBA1B, TUBB, TXN, TYMP, TYMS, TYROBP, VCAN, VPREB3, VSIG4, VWF, WDFY4, WFDC2, XBP1, XCL1, XCL2, YWHAH, ZNF683

Column: Table_5.xlsx-CM_Signature_Matrix-NAME
Genes (606): A2M, ACKR1, ACTA2, ACTC1, ACTG2, ACTN1, ACTN4, ADAM15, ADAMTS1, ADAMTS2, ADCY3, ADCY4, ADGRE2, ADGRF5, ADGRL4, ADIRF, AEBP1, AIF1, ALDH2, ALOX5AP, ANGPT2, ANPEP, ANTXR1, ANXA5, AOC3, AOPEP, AP1S2, APCDD1, APLNR, APOC1, APOE, APP, AQP1, AREG, ARHGAP29, ARID3A, ARL4C, ASPN, ATF3, BANK1, BASP1, BATF3, BCAM, BCL11A, BGN, BICC1, BRI3, C11orf96, C12orf75, C1QA, C1QB, C1QC, C1QTNF1, C1R, C1S, C1orf162, C1orf54, CALCRL, CALD1, CALHM6, CAPG, CAV1, CAVIN1, CAVIN3, CCDC102B, CCDC50, CCDC80, CCL19, CCL2, CCL3, CCL3L1, CCL4, CCL4L2, CCL5, CCN1, CCN2, CCN4, CCN5, CD14, CD151, CD163, CD1A, CD1C, CD1E, CD27, CD34, CD37, CD3D, CD68, CD69, CD7, CD74, CD79A, CD79B, CD83, CD86, CD8A, CD8B, CD93, CDH11, CDH5, CEBPB, CEBPD, CFH, CFP, CHCHD6, CIITA, CKLF, CLDN5, CLEC10A, CLEC11A, CLEC14A, CLEC7A, CLEC9A, CLIC3, CNN1, CNN3, CNPY3, COL12A1, COL14A1, COL15A1, COL16A1, COL18A1, COL1A1, COL1A2, COL27A1, COL3A1, COL4A1, COL4A2, COL5A1, COL5A2, COL5A3, COL6A1, COL6A2, COL6A3, COL6A6, COL7A1, COPZ2, COTL1, COX4I2, COX7A1, COXFA4L2, COXFA4L3, CP, CPE, CPVL, CPXM1, CRABP2, CRIP2, CRISPLD2, CSF1R, CSF2RA, CSRP1, CSRP2, CST3, CST7, CSTA, CTHRC1, CTLA4, CTSB, CTSC, CTSH, CTSK, CTSL, CTSS, CTSW, CTSZ, CXCL12, CXCL13, CXCL14, CXCL8, CXCR3, CYB561A3, CYBB, CYBRD1, CYP26B1, CYYR1, DCK, DCN, DEPP1, DERL3, DIO2, DKK3, DNASE1L3, DPT, DSTN, DUSP2, DUSP4, DUSP5, EBF1, ECSCR, EDIL3, EDNRA, EDNRB, EFEMP1, EFEMP2, EFHD2, EFNB2, EGFL6, EGFL7, EGLN3, EHD2, EIF4A3, EMCN, EMILIN1, ENG, EPAS1, ESAM, ETS2, EVA1B, F2R, F2RL2, FAM20C, FAP, FBLIM1, FBLN1, FBLN2, FBN1, FCER1A, FCER1G, FCGR1A, FCGR2A, FCGR2B, FCGR3A, FCGRT, FCN1, FGFR1, FGL2, FGR, FILIP1L, FKBP10, FKBP1A, FLNA, FLT1, FMO3, FMOD, FN1, FOXS1, FPR1, FRMD6, FSTL1, G0S2, GAS1, GAS6, GCA, GGT5, GIMAP7, GJA4, GLIPR1, GLUL, GNG11, GNLY, GPM6B, GPNMB, GPR183, GPX3, GREM1, GRN, GSN, GUCY1A1, GZMA, GZMB, GZMH, HCFC1R1, HCK, HCST, HDLBP, HEG1, HERPUD1, HES4, HLA-DMA, HLA-DMB, HLA-DOB, HLA-DPA1, HLA-DPB1, HLA-DQA1, HLA-DQA2, HLA-DQB1, HLA-DQB2, HLA-DRA, HLA-DRB1, HLA-DRB5, HSPG2, HTRA1, HYAL2, ICAM2, ID1, ID2, ID3, ID4, IDO1, IFI27, IFI30, IFITM3, IFNG, IFNGR1, IGFBP2, IGFBP3, IGFBP4, IGFBP5, IGFBP7, IGSF6, IL18, IL1B, IL1R1, IL32, IL3RA, IL7R, INHBA, IRF4, IRF7, IRF8, ISLR, ITGA1, ITGA7, ITGB1, ITGB2, ITGB5, ITGBL1, ITM2C, JAG1, JAM2, JAML, JCHAIN, KDM6B, KDR, KLF2, KLF4, KLRC1, KLRD1, KREMEN1, LAG3, LAMA2, LAMB1, LAMC1, LAMP5, LAPTM5, LBH, LCP1, LDLRAD4, LGALS2, LGALS3, LGALS9, LHFPL6, LILRA4, LILRB4, LMO2, LMOD1, LOXL1, LOXL2, LPP, LRP1, LRRC15, LRRC26, LSP1, LST1, LTB, LTBP1, LTBP2, LTC4S, LUM, LY86, LYZ, MACROH2A1, MAFB, MAP1B, MAP3K20, MAP3K7CL, MCAM, MEF2C, MFAP2, MFAP4, MFGE8, MGP, MGST2, MITF, MLANA, MMP1, MMP11, MMP14, MMP2, MMRN2, MNDA, MPEG1, MRC2, MRGPRF, MRPS6, MS4A1, MS4A4A, MS4A6A, MS4A7, MXRA5, MXRA8, MYH11, MYH9, MYL9, MYLK, MYO1D, MZB1, NAAA, NBL1, NCF1, NCOR2, NDRG2, NECTIN2, NEK8, NHERF2, NKD2, NKG7, NNMT, NOTCH3, NOTCH4, NPC2, NPDC1, NR2F2, NR4A3, NREP, NRP1, NT5E, NTM, OLFM2, OLFML2B, P4HA2, PAK1, PALMD, PAM, PCDH17, PCOLCE, PDCD1, PDGFA, PDGFRA, PDGFRB, PDLIM1, PDLIM7, PECAM1, PGF, PHACTR1, PHLDA2, PIR, PKIB, PLAC8, PLAC9, PLAUR, PLD4, PLEK, PLP2, PLPP1, PLPP3, PLSCR1, PLVAP, PLXND1, PMEL, PMEPA1, PODN, PODXL, POSTN, PPA1, PPIC, PPIF, PPP1R12B, PPP1R14A, PPP1R14B, PPT1, PRCP, PRF1, PRRX1, PRRX2, PRSS23, PSAP, PTCRA, PTGDS, PTK2, PTK7, PTN, PTPRE, PYCARD, QPCT, RAB31, RAMP2, RAMP3, RARRES2, RASSF4, RBP7, RCN3, RDX, RGCC, RGS1, RGS10, RGS2, RGS5, RHOG, RILPL2, RNASE1, RNASE6, RNASET2, ROBO2, RRAS, RRBP1, S100A1, S100A13, S100A16, S100A8, S100A9, S100B, SAMHD1, SAMSN1, SCT, SDC2, SEC61B, SELENOM, SELL, SERPINA1, SERPINB1, SERPINE2, SERPINF1, SERPING1, SERPINH1, SFRP2, SGIP1, SHD, SLC5A3, SLC7A5, SLCO2A1, SLIT3, SMIM3, SMOC2, SMPD3, SNCA, SNX3, SOD2, SOD3, SOX18, SPARC, SPARCL1, SPATS2L, SPI1, SPIB, SPINT2, SPON2, SPRY1, SRGN, SRPX2, STEAP1, STEAP4, STOM, SYNGR2, SYNPO2, TAGLN, TAP1, TBX2, TCF4, TCIM, TCL1A, TFAP2A, TFPI, TGFB1I1, TGFBI, TGFBR2, THBD, THBS1, THBS2, THBS4, THEMIS2, THY1, TIMP1, TIMP2, TINAGL1, TM4SF1, TMEM176A, TMEM176B, TMEM45A, TNC, TNFAIP3, TNFRSF21, TNFSF13B, TPM1, TPM2, TPM4, TRAF4, TSPAN13, TSPAN9, TWIST1, TWIST2, TYMP, TYR, TYROBP, TYRP1, UACA, UCP2, UNC5B, VAMP5, VAMP8, VCAN, VCL, VGLL3, VSIG4, VWA1, VWF, WDFY4, WFDC1, WNT10A, WNT5A, XBP1, XCL2, YPEL5, ZNF106

Column: Table_5.xlsx-RCC_Signature_Matrix-NAME
Genes (785): A2M, ACAN, ACSL4, ACTA2, ACTG2, ACTN1, ACTN4, ACVRL1, ADAM15, ADAMTS1, ADAMTS4, ADAP2, ADGRF5, ADGRL4, ADIRF, ADM, AEBP1, AGT, AIF1, AKAP12, ALDH1A1, ALDH2, ALOX5, ALOX5AP, ANGPT2, ANGPTL4, ANO1, ANTXR1, ANXA1, ANXA4, AOC3, AOPEP, AP1S2, APOC1, APOE, APOLD1, APP, AQP1, AREG, ARHGAP1, ARHGAP18, ARHGAP29, ARHGEF17, ARRDC3, ASAH1, ASAP1, ASPN, ATP1B1, BACE2, BANK1, BASP1, BATF, BCAM, BCL11A, BCL2A1, BEX3, BGN, BMPR2, BNIP3, BNIP3L, BTNL9, C11orf96, C12orf75, C19orf33, C19orf38, C1QA, C1QB, C1QC, C1QTNF1, C1S, C1orf162, C1orf54, C3, C5AR1, CA2, CA9, CALCRL, CALD1, CALHM6, CALU, CAMK2N1, CAPG, CASQ2, CAV1, CAV2, CAVIN1, CAVIN2, CAVIN3, CCDC3, CCDC50, CCDC80, CCDC88A, CCL4, CCL5, CCN1, CCN2, CCND1, CD14, CD151, CD163, CD1C, CD1E, CD2, CD200R1, CD24, CD247, CD248, CD27, CD34, CD3D, CD3E, CD40LG, CD59, CD68, CD7, CD79A, CD79B, CD83, CD8A, CD8B, CD9, CD93, CDH13, CDH5, CDH6, CEBPB, CEBPD, CFD, CFH, CFP, CLDN5, CLEC10A, CLEC11A, CLEC14A, CLEC3B, CLEC4C, CLEC9A, CLIC3, CLIC4, CLMN, CLNK, CLU, CMBL, CNDP2, CNN1, CNN3, CNRIP1, COBLL1, COL12A1, COL14A1, COL15A1, COL18A1, COL1A1, COL1A2, COL3A1, COL4A1, COL4A2, COL5A1, COL5A2, COL6A1, COL6A2, COL6A3, COTL1, COX4I2, COX7A1, COXFA4L2, CPA3, CPE, CPNE3, CPVL, CREG1, CRIP2, CRISPLD2, CRTAP, CRYAB, CRYZ, CSF1R, CSPG4, CSRP1, CSRP2, CST3, CST7, CSTA, CTLA4, CTNNB1, CTSB, CTSD, CTSH, CTSL, CTSS, CTSW, CTSZ, CXCL14, CXCL16, CXCR3, CYB561A3, CYB5A, CYB5R3, CYBB, CYSTM1, CYYR1, DAB2, DBNDD2, DCN, DEFB1, DEPP1, DERL3, DIPK2B, DKK3, DLC1, DLL4, DNASE1L3, DOCK6, DOCK9, DST, DSTN, DUSP4, DUSP5, DUSP6, EBF1, ECE1, ECM1, EDIL3, EDNRA, EDNRB, EFEMP2, EFHD1, EFNA1, EFNB2, EGFL7, EGLN3, EGR1, EHD2, EHD4, ELK3, EMCN, EMP1, EMP2, ENG, ENO1, ENPEP, ENPP2, EPAS1, EPS8, ERG, ESAM, ESM1, ETS2, F2RL3, FAM167B, FAT1, FBLIM1, FCER1A, FCER1G, FCGR1A, FCGR2A, FCGR2B, FCGR3A, FCGRT, FCHSD2, FCN1, FCN3, FERMT2, FGFBP2, FGL2, FGR, FHL1, FILIP1, FILIP1L, FKBP10, FKBP1A, FLNA, FLT1, FLT3, FN1, FOSB, FOXP3, FOXS1, FPR1, FRMD3, FRZB, FSCN1, FSTL1, FXYD2, FXYD6, FZD4, GADD45B, GAS6, GASK1B, GATA2, GEM, GGT5, GJA1, GJA4, GJC1, GLUL, GNG11, GNLY, GPNMB, GPR183, GPR34, GPR4, GPRC5C, GPX1, GPX3, GRB10, GRINA, GRN, GSN, GSTA1, GUCY1A1, GUCY1B1, GZMA, GZMB, GZMK, GZMM, H2AC19, H2AZ1, HCFC1R1, HCK, HDC, HEG1, HES1, HES4, HEY2, HEYL, HIGD1B, HILPDA, HLA-DMA, HLA-DMB, HLA-DPA1, HLA-DPB1, HLA-DQA1, HLA-DQA2, HLA-DQB1, HLA-DRA, HLA-DRB1, HLA-DRB5, HMOX1, HOPX, HPGD, HPGDS, HS3ST1, HSPB8, HSPG2, HTRA1, HYAL2, ID1, ID3, ID4, IDO1, IER5, IFI27, IFITM3, IGFBP2, IGFBP3, IGFBP4, IGFBP5, IGFBP6, IGFBP7, IGSF6, IL18, IL33R, IL3RA, IL7R, ILK, INAFM1, INPP4B, INSR, IRAG1, IRF4, IRF7, IRF8, ISYNA1, ITGA1, ITGA5, ITGA6, ITGA7, ITGAV, ITGB1, ITM2C, JAG1, JAML, JCAD, JCHAIN, JUP, KANK2, KCNE4, KCNN3, KDR, KIT, KITLG, KLF4, KLHL23, KLRB1, KLRD1, KLRF1, KRT18, KRT19, KRT8, LAG3, LAIR1, LAMA4, LAMB2, LAMC1, LAP3, LAPTM4A, LBH, LDB2, LDHA, LEPROT, LGALS1, LGALS2, LGALS3, LGALS3BP, LGMN, LHFPL6, LILRA2, LILRA4, LILRA5, LILRB1, LILRB2, LILRB4, LIMCH1, LIMS2, LIPA, LMNA, LMO4, LMOD1, LPP, LRP1, LRRC25, LRRC26, LRRC32, LST1, LTA4H, LTBP1, LTBP4, LTC4S, LUM, LY86, LYN, LYST, LYZ, MAFB, MAGED2, MAOB, MAP1A, MAP1B, MAP2, MAP3K7CL, MARCKS, MARCKSL1, MATK, MCAM, MEF2C, MFGE8, MFSD1, MGLL, MGP, MGST1, MGST3, MIF, MLPH, MMP11, MMP14, MMP7, MMRN2, MNDA, MPEG1, MPZL2, MS4A1, MS4A2, MS4A4A, MS4A6A, MS4A7, MSR1, MSRB3, MT1E, MT1X, MT2A, MTUS1, MXRA8, MYADM, MYH11, MYL9, MYLK, MYO1B, MZB1, NAAA, NAMPT, NCF2, NDN, NDRG1, NDUFC1, NECTIN2, NET1, NEURL1B, NEXN, NFIB, NFKBIZ, NHERF2, NIBAN3, NID1, NKG7, NNMT, NOL3, NOSTRIN, NOTCH3, NOTCH4, NPC2, NPDC1, NR2F2, NR4A1, NREP, NRP1, NRP2, NTN4, NUDT4, NUPR1, OLFML2A, OLFML2B, OLFML3, PAK1, PALLD, PALMD, PARM1, PARVA, PCDH17, PCOLCE, PDCD1, PDE3A, PDE5A, PDGFA, PDGFD, PDGFRB, PDK4, PDLIM1, PDLIM3, PDLIM5, PDLIM7, PDZK1, PDZK1IP1, PEA15, PECAM1, PGF, PGK1, PGRMC1, PHACTR2, PHLDA1, PIK3R3, PILRA, PINK1, PKIB, PLAC8, PLAC9, PLAT, PLAUR, PLD4, PLIN2, PLK2, PLN, PLPP1, PLPP3, PLS3, PLTP, PLVAP, PLXDC1, PLXDC2, PLXND1, PODXL, POSTN, PPA1, PPFIBP1, PPIC, PPP1R12A, PPP1R12B, PPP1R14A, PPP1R14B, PPT1, PRELP, PRF1, PRKAR1A, PRKG1, PRSS23, PSAP, PTCRA, PTGDS, PTGR1, PTGS1, PTK2, PTMS, PTP4A3, PTPRB, PTPRCAP, PTPRE, PTPRG, PTPRK, PTPRM, PTPRS, PTTG1IP, RAB13, RAB31, RAB32, RAB7B, RALGPS2, RAMP2, RAMP3, RAPGEF5, RARRES2, RASD1, RASL12, RBP4, RBP5, RBP7, RBPMS, RCAN2, RCN3, REN, RGCC, RGS10, RGS13, RGS5, RHEX, RHOC, RNASE1, RNASE6, RNF130, ROBO4, S100A1, S100A10, S100A11, S100A12, S100A13, S100A16, S100A6, S100A8, S100A9, S1PR1, SAMHD1, SAT1, SCT, SDC2, SEC14L1, SEC61B, SELENOM, SELENOS, SELENOW, SELL, SERPINA1, SERPINB6, SERPINE1, SERPINF1, SERPING1, SERPINH1, SGK1, SH2D1B, SH3BP5, SHTN1, SIGLEC6, SLC11A1, SLC18A2, SLC1A3, SLC22A2, SLC38A11, SLC3A1, SLC40A1, SLC7A7, SLCO2A1, SLCO2B1, SLIT3, SMOC2, SMPD3, SMYD3, SNX3, SOD2, SOD3, SORBS2, SORBS3, SORT1, SOX18, SOX4, SPARC, SPARCL1, SPI1, SPIB, SPINT2, SPON2, SPP1, SPRY1, SPTBN1, STC1, STMN1, STOM, STXBP2, SULF1, SWAP70, SYNPO2, TACC1, TAGLN, TBC1D4, TBX2, TBXAS1, TCEA3, TCF21, TCF4, TCIM, TCL1A, TGFB1I1, TGFBI, TGFBR2, TGM2, THBS1, THBS2, THY1, TIE1, TIMP1, TIMP2, TIMP3, TINAGL1, TJP1, TKT, TLN1, TM4SF1, TM4SF18, TMEM176A, TMEM176B, TMEM204, TMEM37, TMEM38B, TMEM47, TMEM88, TNC, TNFRSF12A, TNFRSF18, TNFRSF4, TNFRSF9, TNFSF13, TNFSF13B, TNS1, TNS2, TPI1, TPM1, TPM2, TPM4, TPPP3, TPSAB1, TPSB2, TPSD1, TREM2, TSC22D1, TSPAN1, TSPAN13, TSPAN3, TSPAN7, TUBA1A, TUBA1B, TUBB, TUSC3, TWSG1, TXN, TYMP, TYROBP, UACA, UBA2, UGCG, UGT2B7, VASN, VCAM1, VCAN, VCL, VSIG4, VSIR, VWA1, VWA5A, VWF, WDFY4, WFDC1, WFDC2, WWTR1, XCL2, XCR1, YWHAH, ZEB2, ZFHX3

Column: Table_7.xlsx-Gene_signatures-CD4_effector_T_cells_gene_signature
Genes (13): BHLHE40, CD4, CX3CR1, CXCL13, CXCR3, DUSP4, FCGR3A, FGFBP2, GZMA, GZMK, HAVCR2, IFNG, PDCD1

Column: Table_7.xlsx-Gene_signatures-HNSCC_apCAFs_gene_signature
Genes (34): ARHGDIB, BTG1, CCL5, CD2, CD3D, CD3E, CD52, CD7, CD74, CORO1A, CREM, CST7, CXCR4, DUSP4, GNLY, GZMA, GZMB, HCST, HLA-DRA, HLA-DRB1, LAPTM5, LTB, NCOR2, NKG7, PTPRC, RAC2, REL, RGS1, SAMSN1, SRGN, TIGIT, TNFRSF18, TNFRSF1B, TNFRSF4

Column: Table_7.xlsx-Gene_signatures-OV_apCAFs_gene_signature
Genes (23): APOC1, APOE, C1QA, C1QB, CCL3, CCL4, CCL5, CD7, CD74, COXFA4L3, CXCR4, FCER1G, HLA-DPA1, HLA-DPB1, HLA-DQA1, HLA-DQB1, HLA-DRA, HLA-DRB1, LAPTM5, RGS1, SPP1, SRGN, TYROBP

Column: Table_7.xlsx-Gene_signatures-NPC_apCAFs_gene_signature
Genes (27): CCL4, CCL5, CD2, CD37, CD3D, CD52, CD69, CD74, CD79A, CORO1A, COTL1, CXCR4, GZMA, GZMK, HLA-DPA1, HLA-DPB1, HLA-DQB1, HLA-DRA, HLA-DRB1, LAPTM5, LTB, MS4A1, NCOR2, NKG7, PTPRC, RGS1, SRGN

Column: Table_7.xlsx-Gene_signatures-CC_apCAFs_gene_signature
Genes (21): BST2, C3, CCL19, CCL2, CD74, COL8A1, CTSS, CXCL9, CYP7B1, DIO2, EMP1, GBP4, KLF2, KLF6, MGP, NR4A2, NRG1, SULF1, TNC, TNFAIP3, TYMP

Column: Table_7.xlsx-Gene_signatures-CRC_apCAFs_gene_signature
Genes (31): ADGRB3, ANK2, ANK3, BCL2, CADM2, CD74, CD9, CDH19, CHL1, CLU, EHBP1, FRMD5, GPM6B, HLA-DRB1, ITGB8, KCNMB4, LGI4, NCAM2, NRXN1, NRXN3, PAPPA, PPP2R2B, S100B, SCN7A, SEMA3C, SERPINA3, SHISA9, SORCS1, STARD13, TENM3, XKR4

Column: Table_7.xlsx-Gene_signatures-BRCA_apCAFs_gene_signature
Genes (23): BNIP3, CCL5, CD24, CD74, CD82, COTL1, ENO1, FXYD5, GAPDH, HLA-DPA1, HLA-DPB1, HLA-DRA, HLA-DRB1, IL32, MIF, MT-ND6, PKM, RAC2, RPL22L1, SH3BGRL3, SLC16A3, SRGN, TNFAIP3

Column: Table_7.xlsx-Gene_signatures-AM_apCAFs_gene_signature
Genes (15): AIF1, AREG, CD74, CXCL9, HLA-DPA1, HLA-DPB1, HLA-DQA1, HLA-DQB1, HLA-DRA, HLA-DRB1, HLA-DRB5, LYZ, RGS2, SDS, TYROBP

Column: Table_7.xlsx-Gene_signatures-CM_apCAFs_gene_signature
Genes (30): ARL4C, CCL4, CCL5, CD2, CD3D, CD48, CD52, CD53, CD7, CD74, CORO1A, CTHRC1, CTSW, CXCR4, DPT, EVL, HCST, ISLR, LAPTM5, LRRC15, LTB, MMP1, NCOR2, NKG7, PTPRC, RAC2, SH3BGRL3, SLC5A3, STK4, UNC5B

Column: Table_7.xlsx-Gene_signatures-RCC_apCAFs_gene_signature
Genes (30): CCL4, CCL5, CD2, CD3D, CD3E, CD52, CD69, CD74, CD8A, CORO1A, CST7, CTSW, CXCR4, CYTIP, DUSP2, FYB1, HCST, HLA-DPA1, HLA-DRB1, HSPA6, IL2RG, IL32, IL7R, LAPTM5, LSP1, NKG7, PTPRC, PTPRCAP, RAC2, ZFP36L2
